Paper: PMC5384647
Source: Rummagene, which extracts columns of genes from supplementary tables. Genes are given as human symbols even where the study used another organism, and not in the table's order.

Column: NIHMS740731-supplement-supp_tables1-4.xlsx-Table_1-Unnamed_7; NIHMS740731-supplement-supp_tables1-4.xlsx-Table_2-Unnamed_7
Genes (11): EEF1A2 HSPA1A HSPA9 ID2 PRMT5 RNF113A STK38 TCF3 TUBA1B TUBB TUBB4B

Column: NIHMS740731-supplement-supp_tables1-4.xlsx-Table_1-Unnamed_10; NIHMS740731-supplement-supp_tables1-4.xlsx-Table_2-Unnamed_10
Genes (17): EEF1A2 ELOC ELP4 HSPA1B HSPA1L HSPA5 HSPA8 HSPA9 ID2 PRMT5 RNF113A STK38 TCF12 TCF3 TUBA1B TUBB TUBB4B

Column: NIHMS740731-supplement-supp_tables1-4.xlsx-Table_3-Supplementary_Table_3_List_of_ID2-regulated_genes_inferred_from_ARACNe_VIPER
Genes (102): ACKR3 ACSL6 ACYP2 AGT ANXA4 ANXA9 APC AQP1 AQP4 ARMCX1 BAALC BCAN BCAS2 BEND5 BID BNIP3L C1orf50 CD38 CDK2AP1 CDKL3 CDO1 CLDN6 COL10A1 CPE CRYAB DPYSL2 EIF1B ENOPH1 ESRP2 F7 FAM110B FEZ1 GFAP GNPDA1 GOLGA7 GPM6A GPR19 GRIA2 HILPDA HOXA4 ID3 ID4 IFT22 IL17RB IL33 ITPR3 KRT18 LSAMP MALL MAPT MARCHF3 MFAP3L MMUT MSTN MSX1 NCALD NDP NDUFA5 NFASC NIPAL2 NIPSNAP2 NRN1 NRXN2 NSL1 OXR1 PAQR6 PCDH8 PEA15 PGAM2 PGM1 PKIA PLSCR4 PRKAB2 RASL12 RCHY1 RHEB RNF13 RRAGD S100B SALL2 SAP30 SCG3 SCN3A SCNN1A SEPTIN7 SLITRK3 SNN SPAG16 SYBU TCEAL1 TCF12 THTPA TRIM36 TSC22D4 TSPAN12 TSPAN13 TUBA1A UBE2E1 USP33 WDR47 ZNF107 ZNF423

Column: NIHMS740731-supplement-supp_tables1-4.xlsx-Table_4-Supplementary_Table_4_List_of_HI2a_target_genes_inferred_from_Ingenuity_Pathway_Analysis
Genes (277): ABCF2 ABCG2 ABI1 ACACA ACP5 ADM AKAP12 AKAP8L ALDOC ANGPT2 ANGPTL4 APC APEX1 APP AR AREG ARG1 ARG2 ARNT ARNT2 ATG5 BAG2 BATF BBC3 BBS1 BBS4 BCL7C BIRC3 BMAL1 BMAL2 BNIP3 BRAF C1QA CA12 CA9 CACNA1A CAT CAV1 CCN2 CCN5 CCND1 CCR2 CCR5 CHKA CHMP2B CITED2 CKB CKM CKMT2 CLK3 CNKSR2 CNOT1 CNOT7 CORO1A CREBBP CTNNB1 CXCL2 CXCR4 CYBA CYBRD1 CYP51A1 DBP DDIT3 DECR2 DMXL1 DNAJA2 DPF2 E2F4 EDN1 EGF EGFR EGLN1 EGLN2 EGLN3 EIF3E EIF4E2 EIF5A ELAVL1 ELOB ELOC ELP1 EMD ENO1 ENO2 EP300 EPAS1 EPO ERBB4 ESRRA ETS1 EWSR1 F12 FABP2 FASN FBLN2 FGF2 FH FHL1 FLG FLT1 FMO5 FN1 FOS FXN GADD45B GAL3ST1 GALR2 GBE1 GCHFR GJA1 GPX1 GTF3C3 GYS2 H1-2 H2AC6 HAMP HIF1A HIF1AN HIF3A HMGCS1 HOXA5 HSP90AA1 HSPA4 HSPA5 IGF1 IGFBP3 IGFBP5 IKBKG IL13 IL1B IL6 INHBB IRS2 ITGA2B ITGAV ITGB3 ITIH5 ITPR1 JUN KDR KLF2 KLF5 KLHL20 L1CAM LDHA LDLR LOX LOXL2 MAFF MAX MB MCM3 MCM3AP MCM7 MED1 MED12 MED14 MED15 MED16 MED17 MED18 MED20 MED22 MED23 MED24 MED25 MED27 MED4 MED7 MED8 MEF2C MIF MITF MMP14 MYC MYOM2 NCAPD3 NDN NDRG1 NDUFB6 NEDD8 NEFL NEUROG1 NFE2L2 NFIL3 NFYB NOS3 NOTCH1 NOX1 NOX4 NPM1 NRAS NRN1 PFKFB3 PGF PGR PHB1 PHB2 PIAS2 PIK3CA PLOD2 PPARG PPP1R14B PRKCA PSMB1 PSMC3 PSMD1 PTEN PTPRZ1 RASSF1 RB1CC1 RBM4 RET RUVBL1 SATB1 SCAP SERPINE1 SF3A3 SFTPB SFTPD SLC11A2 SLC16A4 SLC29A1 SLC2A1 SLC2A3 SLC2A4 SLC6A8 SLC7A5 SMAD3 SMARCA2 SMARCA4 SMARCB1 SMARCC1 SMARCC2 SOD1 SOD2 SOX10 SOX15 SOX9 SP1 SPAG4 SPHK1 SPP1 SREBF1 SSBP3 STAT3 STAT5A STC2 SUMO1 SUMO2 TAF9B TEK TERF2IP TERT TFAP2A TFAP2B TGFA TGFB3 TMEM45A TMPRSS6 TNFAIP3 TNFSF15 TPP2 TRIM21 TRIM28 TRIM33 UBC UCP2 UGP2 UNG USP8 VEGFA WNT1 WNT10B WRNIP1 XPO1 YTHDF2
